Paper: PMC4337736
Source: Rummagene, which extracts columns of genes from supplementary tables. Genes are given as human symbols even where the study used another organism, and not in the table's order.

Column: mmr-11-04-2541.nxml--Gene
Caption: Following the intersection of the three microarray datasets, the top 200 DEGs were identified (**Table I**)  Top 200 differentially expressed genes identified by the integrated analysis of three microarray datasetsSLAMF7DDX3YCD79AMMP12FAM46CIL8SELESEL1L3APODEIF1AYSLC7A11CD27MMP7ADAM28IL1βLAX1IGLJ3CSF3TNFRSF17CD36SOCS3RPS4Y1PIM2FLGFLG2SEC11CPTGS2MMP3RGS5CCL18RGS1SFRP2ZNF215YOD1CXCL1AQP9KDM5DSLC2A3ODAMALOX15BHOOK1SEL1LCXCL10SGMS2IL10RATP53AIP1XDHCOL1A1CYP1B1ICAM1ENTPD1STEAP4CLDN20RGS2SPIN4SORBS2VPS41BAMBIPCDH18BBS10WDR74CXCL6GPR110MALAT1CXCR4TXNDC11PLA2G7KCNJ2EVI2BIFI44LSELLNRCAMNR4A2GLCCI1PANX1BTG2CRISP3ABCA8MYADMPDK4PLAURBPGMLAMC2ROR1PRDM1ICKIFIT5FMO1ABCA12STARD5AVPI1ARG1VEGFASELKCEACAM7PSPHHBBALDH1L2BHLHE41SLC16A9BNC1KRT19FCGR2ASTK39IL1ACTGFSLC7A5EPCAMZNF273DUSP5MMP1HLA-DQB1GATMF13A1TNFRSF19ADAM12STXBP5LYRM2FOSBIFIT1PVRL4MAN1A1CDH19TTC39ANEFMPIGWEIF2AK2CFBSTX11GBP1SLC39A8DDX60LELTD1CYP4X1ACTA2GBP2DLX5SOSTDC1OAS1TSPAN11TNFRSF12AALYREFNID1SPAG17LCE2BPNLIPRP3PLEKHM3CHD9PARM1EPHA4CNIH4SFRP4ANKRD22EXOC5CORINMS4A6AMYO5BANXA3ZFAND2ABGNPLP1GLT8D2SERPINE1CRIP2PALMDTMEM117JUNDCISD2RNASE1FAM103A1CXCL12STK17ACORO1AIGJMMP13CALCRLA2MCORO1CTGFBR3GSTM1TRIM5FGFBP1BMP2KOLFML1UFM1SERPINB9PMP22FMO2TRIM13HIST2H2BEC15orf41PHACTR2TCEA3CDK8CD177CACHD1SELPADH7EEA1HSPA4L
Genes (197): A2M, ABCA12, ABCA8, ACTA2, ADAM12, ADAM28, ADGRF1, ADGRL4, ADH7, ALDH1L2, ALOX15B, ALYREF, ANKRD22, ANXA3, APOD, AQP9, ARG1, AVPI1, BAMBI, BBS10, BGN, BHLHE41, BMP2K, BNC1, BPGM, BTG2, CACHD1, CALCRL, CCL18, CCN2, CD177, CD27, CD36, CD79A, CDH19, CDIN1, CDK8, CEACAM7, CFB, CHD9, CILK1, CISD2, CLDN20, CNIH4, COL1A1, CORIN, CORO1A, CORO1C, CRIP2, CRISP3, CSF3, CXCL1, CXCL10, CXCL12, CXCL6, CXCL8, CXCR4, CYP1B1, CYP4X1, DDX3Y, DDX60L, DLX5, DUSP5, EEA1, EIF1AY, EIF2AK2, ENTPD1, EPCAM, EPHA4, EVI2B, EXOC5, F13A1, FCGR2A, FGFBP1, FLG, FLG2, FMO1, FMO2, FOSB, GATM, GBP1, GBP2, GLCCI1, GLT8D2, GSTM1, H2BC21, HBB, HLA-DQB1, HOOK1, HSPA4L, ICAM1, IFI44L, IFIT1, IFIT5, IL10RA, IL1A, JCHAIN, JUND, KCNJ2, KDM5D, KRT19, LAMC2, LAX1, LCE2B, LYRM2, MAN1A1, MMP1, MMP12, MMP13, MMP3, MMP7, MS4A6A, MYADM, MYO5B, NECTIN4, NEFM, NID1, NR4A2, NRCAM, OAS1, ODAM, OLFML1, PALMD, PANX1, PARM1, PCDH18, PDK4, PHACTR2, PIGW, PIM2, PLA2G7, PLAUR, PLEKHM3, PLP1, PMP22, PNLIPRP3, PRDM1, PSPH, PTGS2, RAMAC, RGS1, RGS2, RGS5, RNASE1, ROR1, RPS4Y1, SEC11C, SEL1L, SEL1L3, SELE, SELENOK, SELL, SELP, SERPINB9, SERPINE1, SFRP2, SFRP4, SGMS2, SLAMF7, SLC16A9, SLC2A3, SLC39A8, SLC7A11, SLC7A5, SOCS3, SORBS2, SOSTDC1, SPAG17, SPIN4, STARD5, STEAP4, STK17A, STK39, STX11, STXBP5, TCEA3, TENT5C, TGFBR3, TMEM117, TNFRSF12A, TNFRSF17, TNFRSF19, TP53AIP1, TRIM13, TRIM5, TSPAN11, TTC39A, TXNDC11, UFM1, VEGFA, VPS41, WDR74, XDH, YOD1, ZFAND2A, ZNF215, ZNF273
